Paper: PMC10875798
Source: Rummagene, which extracts columns of genes from supplementary tables. Genes are given as human symbols even where the study used another organism, and not in the table's order.

Column: 12958_2024_1195_MOESM1_ESM.xlsx-supplementary_table1-gene
Genes (1326): CCN1, EMP3, EGR4, WT1, PPARG, FAM241A, FBLN1, CMTM6, MOB1A, DUSP23, DLC1, SOBP, MAGED2, SIGLEC11, EPDR1, FHL1, CRY1, NOP53, SH2B3, UBE2T, CTSF, CRYAB, NCF2, ADA, NSG1, SLC2A3, VCAN, PDGFRB, HLA-DPB1, COL14A1, CYP11A1, MARCKSL1, GADD45G, ANAPC16, GADD45B, FST, CD9, ANGPT2, GSTA1, NDUFC2, LSR, C6orf141, BCAR3, HLA-DQB2, CERCAM, REEP6, CD53, HERPUD1, GAPT, KRT18, NCKAP5L, KLF10, PRNP, WNT10A, LGALS2, PIMREG, DDX18, ACTA2, CD33, CLN8, PRDM1, EID1, SMTN, CTNNB1, CALM2, FILIP1L, PRKAR2B, CKS2, CD83, ENY2, CD1E, IFI30, DOCK5, ISG20, KLF6, ANXA1, DSP, S100A9, ATP2B1, HTRA1, HNRNPA1L2, WNK3, COL18A1, SARAF, LOX, NID1, IFITM1, RSL1D1, MYH9, FTH1, RNASET2, PRF1, THBS2, MATN2, CYCS, PTP4A1, LTBP4, NDUFB5, NACA2, SERF2, PTX3, CCDC69, CYBB, CHST12, LEPROTL1, CCDC80, EIF1B, RNF19A, STC1, NCKAP1L, SAMSN1, GSN, NME4, SMAD1, QSOX1, MYCT1, STX11, SMS, DOK2, EHD4, LY9, ABCA8, CCL5, C7, C12orf75, TPX2, VMO1, MAP3K13, SRPX, P3H2, WDR43, PTGER2, CDKN3, PHPT1, SAT1, DNAJB1, IGFBP2, TMSB10, WAS, DTYMK, SELL, FXYD6, MYO10, PAM16, SEL1L3, CIAO2B, VAMP8, WFS1, ARF5, CLEC7A, CXCL8, NPM1, TAGLN2, CYTIP, TCF21, GZMB, KIDINS220, ID1, CCL21, HNRNPF, HS6ST1, GEM, AKNA, PTGES3, PTRHD1, SPTSSA, BTF3, PCOLCE2, PLIN3, SERP1, BAG3, APOD, HLA-A, NR2F2, ST8SIA4, GIMAP6, CD163, SLC15A4, SMOC2, EIF4A2, C1QC, TPM1, AQP1, NOP58, EFEMP1, CYB5A, TUBB, PTPRB, IRF8, SELENOW, EIF1, ATP5MC2, COMMD6, CDC42, CD151, ITM2B, NRP2, TBCA, KDELR2, EIF2S2, AKAP9, LANCL2, MEX3B, GPRC5A, EIF4E, EPHX1, CD68, MCAM, PLK2, UQCRHL, BTF3L4, FAU, TMEM97, KYNU, RHEB, JAML, SLC18A2, PODN, ST13, MYC, MXRA8, ID2, SCT, ARID5B, DNAJC3, VIM, AFG2B, TK1, HMGB3, ADGRL4, AKAP12, IFRD1, CTSK, TM7SF2, PEBP1, CAMLG, CNTNAP3B, SOD3, TBCB, HLA-E, OTUD7B, PRSS23, SDCBP, GNA15, HVCN1, UGDH, TRAPPC4, TNFAIP8, HTRA3, ABI3BP, TSPAN4, CXCL16, MYL7, HMGCS1, CHAF1A, SOCS2, GPR183, CCNL1, FDXR, NAIP, KRT10, IL3RA, TYMS, ASPM, TSC22D1, MRC1, CCND2, SFRP4, COL1A2, GIMAP4, P2RY6, CDC20, TYROBP, PCOLCE, DUSP6, IGF1R, IL32, BEX1, SKP1, DPYSL3, DHH, FGF7, CLEC12A, IL2RG, INSIG1, CENPF, EEF1A1, HSPE1, COPS9, OGN, DCN, NOTCH3, ATP5MK, IFI27, FAM78A, MYL9, UBE2D1, RNF149, SPI1, AP1S2, ATF4, GIMAP1, ATF3, HSPA6, EFHD1, TWIST2, FOSB, ADGRG1, MARCHF1, PDE4DIP, EXOC1, BASP1, CCDC3, HES1, SNRPB, ADRM1, TRA2B, CD63, PDLIM5, PRR15, IRF7, TMSB4X, NTRK2, CCR7, MTRF1L, ITGB2, ADGRE5, MS4A6A, TCEAL4, MCOLN2, ANXA2, GPATCH4, EFNA1, POLR1D, MTHFD2, TCP1, PEG3, TMA7, ADAM12, TSPAN13, YPEL2, BCL2A1, EGLN3, SSR4, ITPRID2, SERPINF1, PLEKHO1, ZNF711, NR5A2, TCEAL1, LMBR1L, HLA-DMB, HPGDS, LSP1, RCN3, C1orf162, OST4, VCAM1, PLA2G12A, RMI2, PLAUR, NFIB, LAPTM4B, IGFBP7, IRS1, CDH11, MACROH2A2, GSTM3, TNIP1, CDH3, SNAPC1, CTSV, STK17A, OSBPL1A, LIFR, TSPAN7, PIM3, CD47, ANXA6, FCGR2B, CD3E, LTB, HCLS1, ACSM3, HLA-B, AIF1, SH3BGRL3, OGFRL1, MS4A7, GPRC5C, APOBEC3G, GPR65, TSPAN5, PPFIBP1, TMEM273, GJA1, BAMBI, NCF4, DDX21, SOD2, PTCRA, EZR, ENPP2, PLEK, DRC9, TACC3, WASF1, EIF4A3, PLOD1, MZT2B, C1S, DUSP16, FCER1G, PDGFRL, MARCO, CLU, SERPINH1, MMP2, ESAM, EHD2, ARHGDIB, PXMP2, GZMA, DSTN, DDX24, CLEC14A, CLIC1, TIMP3, LIPH, SNRPD2, MYLK, FLT4, NTAN1, S100B, EMILIN1, PCNA, TFF3, YWHAZ, ADAMTS1, SYF2, FABP5, VSIG4, IFIT3, SERPING1, IRF4, NOPCHAP1, C3AR1, GTF2I, DBI, SDF2L1, RASD1, CDK6, ANKH, HSPB1, RCSD1, GNG11, ZNF358, SEPTIN9, CHGB, SHC1, MAT2A, METAP2, USP22, H1-0, SOCS3, LCK, MAP3K7CL, ACSL4, EMP2, RGS1, ST6GAL2, PBK, MGP, BTG1, MRTO4, WIPF3, HSPA2, PALMD, TMEM45A, TNFRSF1A, PPP1R15A, S1PR4, GRIK1, MKI67, HUWE1, TFEC, JMJD6, DMAC1, SERBP1, NCF1, THBS1, NET1, HCFC1R1, MGST3, SFPQ, PNRC2, HYAL2, CTNNAL1, TCEAL9, IFI35, PSMD4, SERPINA1, TMEM123, CAMTA1, FKBP1A, VAPA, N4BP2L2, CD48, TEAD1, IGF2BP2, RNASE1, S100A4, UQCR10, NICOL1, ATP5IF1, EPS8, COL6A2, PLN, LCMT1, RNASEH2A, LSM5, COX7A1, SCD, TAGLN, FBLN5, GREM1, JUNB, WLS, SPTBN1, NDUFA7, LURAP1L, CLDN11, CLDND1, NUPR1, CRHBP, PTK2, CNNM2, BGN, CAV2, CD69, HLA-DRB1, SCYL2, DDAH2, PTP4A3, ELK3, PITPNC1, WFDC1, PRELP, UBE2B, CNN3, CPXM1, CSF2RA, STK4, RAMP2, COL1A1, SPARCL1, IGSF6, EXT1, RGS18, FLNA, TMPO, PEG10, COL6A1, NDUFA13, RILPL2, SMIM1, CSRP1, LRRC25, SLC3A2, CLEC2B, C3, SH2D2A, C19orf53, CORO1A, FGR, TNFSF10, FTL, TUBA4A, EXTL2, HNRNPA1, MARCHF3, CFP, SOX17, SQSTM1, ZNF814, GNL3, CSRP2, INSR, MYH11, PLAC8, INTS6, ETS2, EZH2, HDHD3, BDNF, NR3C1, AVPI1, RIMS4, VGLL3, CHORDC1, CD7, FSCN1, NME2, RHEX, COLEC11, TAFA3, SPIB, UQCRB, FABP3, SLC7A5, GMFG, LILRB4, MDK, SSPN, NPDC1, TASL, PTGDS, CENATAC, TMEM14A, FGL2, MT1F, HSPH1, MGARP, ADCY4, BEX5, LAMA4, FKBP9, PPP1R14A, CDCA4, EBF1, LRRC59, DDIT3, DNASE1L3, PTPRE, TXNIP, ISYNA1, MMP9, TNFRSF1B, NINJ1, HEY2, HNRNPA2B1, OSR2, PPHLN1, IL7R, IGFBP5, RBM22, F3, CLDN5, DSE, TES, LSM4, AMH, EMP1, CD247, RORA, NOLC1, LEPR, TNNI3, SNRPN, DSEL, EFEMP2, NUP214, CYBA, LUM, PRAME, PLIN2, CD14, RRS1, EVI2B, PLTP, MRAP, MORF4L2, RBMX, OMD, LGR4, MCL1, MSC, GLRX, PMP22, SEPTIN7, COL6A3, EEF2, PARVG, C1R, FCER1A, SMC4, HSPD1, CTSS, MYL6, EMCN, TFPI, MLF1, TRMT112, RTN4, PKIB, LATS2, CAVIN1, NDUFA6, CENPK, CCNB1, PCLAF, ITM2A, NAA20, ADIRF, OAZ1, WDR74, ZWINT, GRB14, INHBA, APOC1, KRT8, MEST, NUCLEOLIN, LILRA4, CCN2, TNFRSF12A, PLAAT4, APOE, IFI44L, CALD1, SPDL1, ITGB3BP, TCF4, PRDX3, CAPG, TBC1D4, RAB11A, UAP1, MATCAP2, LMNA, LGI4, CREM, SLC1A4, TINAGL1, PDGFA, HLA-DQB1, HMGN2, FYN, ZFAND2A, CLIC3, BST2, PSAP, NACA, ACTG1, PCBP2, PRCP, TM4SF18, CLIC2, PTCH1, ELK1, LHFPL6, MEF2C, EIF3E, KRT5, COL5A2, RACK1, MAP1LC3B, BACE2, CRIP1, CNKSR3, GIMAP8, CHAC1, COL5A1, CENPU, BIRC5, CD99, PPP2R5C, SASH1, NCALD, YAP1, MFGE8, EPAS1, FOS, RABAC1, CPE, ZFP36, HS3ST3B1, TNFSF13B, EFNB2, FXYD1, CEBPD, CD4, HLA-DQA1, CSPP1, TMEM8B, VWF, STOM, UHRF1, FSTL1, STAR, TPPP3, LCP1, UBXN8, PTPN6, PDLIM1, PTPN22, TCAF1, STIP1, FGFR1, HEG1, TPM2, CTSZ, NDFIP1, MYBL2, S100A6, CLTB, LGALS3, RBM47, CKAP2, TIE1, SRI, MOBP, TRAT1, GMNN, PSME2, PRDX2, CFD, NBEAL1, MRPL32, ENG, PMAIP1, LGALS3BP, RAB31, LYZ, CD34, CAVIN3, GPSM3, DNAJC8, SDS, ID3, BUB1, MMRN1, MNDA, IKZF1, SRGN, FN1, ARL4A, JUN, HIGD1B, CKB, SLC40A1, LST1, CPLX1, DIPK2A, ZFP36L1, AEBP1, MRGPRF, NUSAP1, CLEC11A, HSPA1A, NDRG2, NDUFB8, NECTIN2, COXFA4L3, JTB, CHMP4B, MARCKS, PGF, ZFAT, FLT1, GYPC, MGST2, SUSD3, NRROS, YTHDC1, PPP1R13L, ADCK2, CD74, BLNK, FKBP10, PDPN, THY1, ARL5A, CD3D, RBP7, GSTA4, ZFP36L2, SWAP70, TMEM98, BEX3, COX4I2, CD37, XBP1, RND3, DNAJB9, CPVL, SOCS1, ARHGAP29, ENC1, CD59, CHRM3, FPR3, AFF4, POLB, ERRFI1, SH3TC1, STMN1, RNASE6, KIF22, EMX2, C11orf96, SULF2, ARHGDIA, HSPA8, HSPG2, BIRC3, NENF, FCN1, PRC1, HSPA5, HDAC9, GNLY, CNN1, TCIM, JCHAIN, SPARC, GLIS3, RNASE2, AHSA1, IGFBP6, SCN3B, CPED1, ETF1, TIMP2, RANGAP1, TPST2, C4BPB, HLA-DRB5, AOC3, SOWAHC, CTSW, SPC25, H3-3A, TOMM7, MAN1A1, AP1S1, INHBB, FRMD4A, APOL3, NOP16, CASP1, MAP1B, MMP23B, GPC3, SDC2, PLAGL1, HLX, MS4A4A, CAV1, SNAI2, CST7, IL4I1, CD86, MANF, SFRP1, IFITM2, KDELR3, ATP6V1F, DEPP1, PLAT, DAPL1, HMGN3, NID2, ACKR1, PTN, CLEC2D, NIBAN3, WIPF1, EVL, OAF, TBXAS1, HHEX, SORBS2, RAB7A, ARPC3, HEY1, TSPAN6, B3GNT2, CD36, MAD2L1, FCGR1A, TYMP, ARL4D, PHF6, RGS5, PLAAT3, SEMA6D, CDK1, PILRA, PDLIM7, CXCL12, FMNL1, ING1, C12orf57, SEMA7A, HES4, CRIP2, MZB1, DUSP2, ARL4C, EIF4A1, PPP1R12B, LIMD2, PXDN, NDUFV2, MIF, DNAJA1, MTUS1, PARP11, PNO1, LMOD1, GNG2, GZMM, KANK2, TM4SF1, KLRB1, CD44, PFDN5, ARL5B, GBP4, CXCR4, IFITM3, RUBCN, TIMP1, LMNB1, COXFA4L2, ANGPTL4, FPR1, PPP1CB, GZMH, RAD23A, LPAR6, CALCRL, BCL2L12, ATP5F1E, SELENOS, DUSP1, RSL24D1, IHH, IGF1, CTHRC1, PDK4, CFH, RIN2, LIMS2, IVNS1ABP, C1QA, A2M, SEPTIN4, PSMA3, AMD1, RARRES2, AKIRIN1, TLL2, PTMA, ATG101, FCGR2A, COL15A1, PIK3AP1, ADD3, SERPINE2, HMGB1, GPX3, MAOA, SELENOK, HSPA1B, ITGB1, MAFF, PHLDA2, PTS, IDH1, IER2, KLRD1, PHEX, LAPTM4A, CD2, LY86, ASPN, OLFML3, CHCHD2, EEF1D, CAVIN2, MT1X, CYYR1, DIPK2B, TMEM59, PSMB9, UBE2C, SGK1, TUBA1B, DDX17, HSP90B1, PRRT1, GIMAP7, MAP1A, TSC22D3, ACTG2, MSRB3, WWC2, DNAJB4, FXYD5, SSU72, GJA4, PDLIM3, AJUBA, LPL, MIMS1, UROS, SAMHD1, ERG, HMOX1, SLC16A1, FRZB, DHRS2, IFI16, SPP1, GGH, AMOTL2, WWTR1, SPRR2F, PRKCH, COL3A1, RERGL, PGM1, MAP1LC3A, LTBP3, BCAP29, TCEA3, GREB1, HSP90AA1, HLA-DPA1, ECHDC3, PTCH2, ACTB, LAPTM5, HSPA9, PECAM1, TREM2, CENPW, CMTM8, PAPOLA, CENPA, FABP4, GSTP1, DIRAS3, TBC1D13, CD52, LAMP5, YBX1, DONSON, CD1D, TGFB1, LDLRAD4, SLC46A3, OLR1, SELENOP, HCK, DAG1, LAMB1, CD1C, LBH, PET100, SLC5A3, RSRC2, SOX4, NBL1, LDB2, CCL14, VMP1, HS3ST1, CD180, LPXN, SRRM1, PTTG1, APOA1, TOP2A, EIF5, FGD4, NDP, EGFL7, ALOX5AP, PHACTR1, S100A16, SPON2, FOXO1, EPSTI1, HIF1A, HBP1, CRYGD, DNAJC11, LRAT, LYL1, OAZ2, ESD, LITAF, RAD51AP1, ADAP2, DDIT4, DYNLT1, DERL3, STAB2, ALDH1A1, CITED2, NUAK2, RGCC, HLA-DRA, ECH1, CKS1B, TGFB1I1, ENAH, PTTG1IP, GFUS, APP, S100A8, NCOR2, HLA-DMA, TGFBR2, MT2A, NKG7, H3-3B, H2AZ1, GLT8D2, HSP90AB1, MT1E, CBX3, LGALS1, SERPINB9, CDH2, RIMKLB, F13A1, SH3BGRL, DNAJB6, NR4A1, MSN, THEMIS2, FERMT3, CLEC10A, GASK1B, PABPC1, GATM, TNPO3, CCNG1, CLEC4A, FHL2, RASA4, SPINT2, TRA2A, ZNF706, ARHGAP18, RPA3, HEXIM1, SESN2, INHA, ZNF385D, HMGB2, B2M, SEC62, MFAP2, GPNMB, HMGA1, CD6, TMCO1, LOXL1, EML5, MPEG1, SGCE, TPT1, BCAM, PLD4, KRT19, NNMT, TMSB15A, ISOC1, HMGN1, C1QB, HAVCR2, MAOB, EGR1, HHIP, EGR3, RAMP3, SPOCK2, DUSP14, TMEM255B, CREB3L1, ADH1B, RELN, CSF1R, PLAC9, SLC7A11, SIDT1, CDC42SE2, PROX1, CSF2RB, HSD17B1, CALM1, SELENOM, LY6E, STMN3, NDUFS5, COL16A1, CCNB2, HNRNPH3, OASL, ARPC2, SPCS2, NTS, PLP1, CDH5, RGS16, NUCKS1, ADM, COX6C, PROCR, CIRBP, PTPRC, SLAMF7, RANBP1, CLK1, MFAP4, RBP1, CYB561A3, SYNE2, HLA-C, TMEM106C, HCST

Column: 12958_2024_1195_MOESM1_ESM.xlsx-supplementary_table5-KRT8_high_mural_GC
Genes (47): SMIM26, NDUFB7, DNAJB1, ATP5MK, UQCR10, LSM3, S100A6, ROMO1, FOS, COPS9, KRTCAP2, NDUFB1, PHPT1, TMEM258, PET100, PDIA4, IDH1, IGFBP2, HSPA1A, ERG28, NDUFA1, ATP5MF, COA3, APOA1, COX6C, NICOL1, NDUFB4, NDUFC2, NOP10, NDUFA3, MRPL16, ATOX1, EGR1, SMIM30, IHH, NDUFA7, MEX3B, SEC61G, FST, TXNDC17, CIAO2B, NDUFC1, MRPL52, NBEAL1, ATP5ME, HSPH1, CDH3

Column: 12958_2024_1195_MOESM1_ESM.xlsx-supplementary_table5-HSPA6_high_mural_GC
Genes (119): PLP1, COPS6, RAB1A, AAMP, DDX17, CTSB, PDIA3, COL4A2, TM7SF2, SDHC, COL4A1, POLR2G, APMAP, COMT, NDUFA10, ACADVL, NDUFS7, IFI35, ATP5F1B, GREB1, CTTN, ANXA5, ATRAID, TUFM, ERP29, SRPX, RPN2, LEPROTL1, ATP1A1, SMDT1, LMNA, VCAN, ZNF706, SERPINH1, TSPO, APP, ATF6B, CCT6A, CYBA, ATP6V0B, OCIAD2, P3H2, FLNA, DPYSL3, CRHBP, NDP, PSME1, HLA-B, HLA-C, PHEX, MYDGF, SBDS, ANXA2, LMBR1L, PSMD8, SEC11A, GGA2, TMEM59, H1-0, USO1, RABAC1, MDH1, HSPA5, FDXR, VPS28, ABRACL, PPARG, SSR2, RHOB, CD59, CFI, SEC31A, FKBP8, ADI1, PDIA6, PPP1R12B, NDUFS5, OCIAD1, DPP7, CRYGD, PSAP, NR5A2, CCT5, HADHB, PGM1, PRDX4, HSP90B1, HADHA, GSTA4, FABP5, ARPC1B, GTF3C6, ZFP36L2, TMED9, EWSR1, HUWE1, PPP1R13L, MAP1LC3A, SARAF, EPB41L2, NDN, WSB1, PPP1R14A, BSG, CTSL, PRR13, RCN1, PRSS23, PRMT1, LAPTM4B, CNBP, FDFT1, TMEM120A, LRPAP1, SPINT2, SYNE2, REX1BD, CAPZB, MPC2

Column: 12958_2024_1195_MOESM1_ESM.xlsx-supplementary_table5-Both_in_KRT8_HSPA6
Genes (72): SRI, BAX, SRSF6, PRR15, GAS6, CD74, NME2, HDHD3, UQCRB, GRB14, AVPI1, RARRES2, EPHX1, IGFBP4, MRPL23, NACA2, CKS2, ARL2BP, U2AF1, BAMBI, NDUFB6, LGALS3BP, LMAN2, HS6ST1, ZNF358, S100A11, ARF5, COX7B, TRAPPC1, BLOC1S1, REEP6, HSPG2, AP1S1, NDUFA12, ARL2, HS3ST1, HSPA1B, CHGB, TMEM14A, HTRA1, DUSP23, MIF, IFITM2, HNRNPA1L2, LPL, ZNF90, NDUFB3, SFRP4, COPZ1, DONSON, DCXR, STMN3, DAG1, HLA-DRA, APLP2, INHBB, MFAP2, NSG1, COX16, DDOST, TOMM5, PAM16, MRPL33, ATP6V0E1, CMTM3, CHURC1, UQCRHL, SDF4, SEMA6D, RBIS, GNG5, DAD1
